Gene lists read by software from the paper's tables and supplementary files (Rummagene). Names were converted to human gene symbols, whatever the organism studied; row order is not kept.

Genes (51): TNIK GNE HNRNPA2B1 MLLT10 RPS6KA3 CLOCK PCBP2 EPS8 BICC1 TRERF1 MEF2C RCC2 HMBOX1 PLCG1 FMR1 KLF12 NKAP DCUN1D5 CAMK2G MSI2 FUBP1 ZZZ3 MBTD1 KIF3A DCLRE1A ZBTB20 DGKE ZMYND11 ZNF148 RBM23 DST TMEM65 ARRDC3 ZBTB6 METTL21A SHOC2 TCF4 BAZ2A TIA1 STRN NUP153 SLC23A2 MBNL2 CREB1 ARHGAP5 VPS13B PLAGL1 STAG2 STYX THSD4 POMGNT1
Column: pone.0302702.s009.xlsx-Targetscan_downreg_DEG-Unnamed_20

Genes (54): KIF3A MBNL2 SNAP23 GNB1 STYX HNRNPA2B1 CHST15 APP SENP6 NKAP STAG2 VDR ARRDC3 FMR1 FYCO1 GIGYF2 NUAK1 MEF2C PIP4K2A STAU2 DEPDC5 ZNF148 MVB12B DGKE GULP1 MBTD1 NCK1 CREB1 KLF12 SLC29A1 ZZZ3 ZBTB6 SOS1 NCOA7 NAP1L4 TCF3 CEP128 RPS6KA3 CBFA2T2 TNIK QTMAN POMGNT1 PTPRF ARHGAP5 FUBP1 SHOC2 IKZF2 KLHDC10 STX5 ARHGEF6 SLC23A2 DNMT3A PLAGL1 MAP4
Column: pone.0302702.s009.xlsx-Targetscan_downreg_DEG-Unnamed_21

Genes (48): KIF3A IKZF2 VPS13B CBFA2T2 SNAP23 TCF3 TRERF1 PSD3 BAZ2A RPS6KA3 CREB1 GULP1 MBTD1 ABCC9 KLHDC10 QTMAN MSI2 TNIK STAG2 FYCO1 FMR1 ZMYND11 NHLRC3 NCOA7 BICC1 TMEM161B HIGD1A TRIP12 ZNF148 TIA1 TTC1 PTPN12 CELF1 SOS1 GSN SHOC2 PRKAA1 ZZZ3 PCBP2 DST SVIL NKAP STAU2 STRN TCF4 DGKE METTL21A NAV1
Column: pone.0302702.s009.xlsx-Targetscan_downreg_DEG-Unnamed_22

Genes (52): KANK1 VPS13B CLOCK PTPRF PIK3CB CACNA1G BAZ2A FGD6 KIF3A DHX30 PSD3 HIVEP2 RPS6KA3 DNMT3A FMR1 CREB1 MBNL2 DCUN1D4 TNIK POMGNT1 STYX CLASP1 ARHGEF6 ARHGAP12 ATXN7L3 ZMYND11 EPS8 MAP4 MSI2 HMBOX1 KLHDC10 ZNF148 MAP2K3 ALG9 SLC23A2 BICC1 APP MBTD1 MDFIC QTMAN PRRG1 DST TRERF1 POLR1C MLLT10 GNPTG KMT2E METTL21A SUPT20H POGLUT1 NAP1L4 RGMA
Column: pone.0302702.s009.xlsx-Targetscan_downreg_DEG-Unnamed_23

Genes (39): CEP63 STYX VPS13B ABCF1 TIA1 KLHDC10 FUBP1 NPR3 HNRNPA2B1 GULP1 PIK3CB SLC23A2 CEP128 ZNF148 PRRG1 ARRDC3 DCUN1D4 CREB1 SHOC2 SNAP23 FGD6 CA12 TRERF1 BAZ2A QTMAN TCF4 DST MEF2C CELF1 PTPRF GNPTG YPEL5 NCOA7 RPS6KA3 DNMT3A CAMK2G RGMA CAMTA2 ZMYND11
Column: pone.0302702.s009.xlsx-Targetscan_downreg_DEG-Unnamed_24

Genes (45): HBP1 RALB PIP4K2A POLR1C TCF4 TRIP12 MBTD1 CNTN3 GRID1 IKZF2 TANGO2 MBNL2 PCM1 BAZ2A QTMAN CD151 PRKAA1 RPS6KA3 ZMYND11 PRRG1 HNRNPA2B1 CREB1 PIK3R1 CA12 KMT2E CBFA2T2 DNMT3A EPS8 MEF2C CLASP1 APP CELF1 FMR1 NCOA7 TNIK STRN NCK1 ZBTB20 GNB1 MEMO1 TIA1 MDFIC ZNF148 KIF3A CLOCK
Column: pone.0302702.s009.xlsx-Targetscan_downreg_DEG-Unnamed_25

Genes (43): LIPA DHX30 WWP1 CREB1 RGMA TRIP12 RPS6KA3 PIP4K2A PHF20L1 DEPDC5 CELF1 GNE MSI2 NUP153 ARRDC3 MBTD1 TCF4 MLLT10 IKZF2 SLC39A10 SOS1 DST TRERF1 NAV1 NHLRC3 TNIK DNMT3A PRRC2B POGLUT1 ZBTB20 PSD3 CBFA2T2 HIVEP2 RGS10 GHR GNB1 PLD1 MEMO1 KIFAP3 TCTA HMBOX1 NCOA7 DCUN1D4
Column: pone.0302702.s009.xlsx-Targetscan_downreg_DEG-Unnamed_26

Genes (40): PCBP2 STYX ARHGAP12 KLF12 TMEM161B CLASP1 WWP1 RCC2 BAZ2A VPS13B ZC3H11A RGMA FUBP1 STAU2 DGKE MORC2 MEMO1 PHF20L1 DNMT3A FMR1 SENP6 MAP2K3 POMGNT1 LIPA KIF3A CACNA1G DST HNRNPA2B1 DCUN1D5 HMBOX1 CLOCK METTL21A MVB12B FGD6 EPS8 NHLRC3 ALG14 MBTD1 ATXN7L3 ZBTB20
Column: pone.0302702.s009.xlsx-Targetscan_downreg_DEG-Unnamed_27

Genes (31): SLC23A2 STRN PIK3R1 EPS8 FYCO1 PLD1 RBBP6 CELF1 ATXN7L3 IKZF2 DCUN1D4 DNMT3A CDC14A TRIP12 VPS13B ZBTB20 TNIK ZMYND11 NAP1L4 CREB1 QTMAN KLF12 CEP63 DEPDC5 GULP1 ZBTB6 PPFIBP1 SOS1 FMR1 TRERF1 PIK3CB
Column: pone.0302702.s009.xlsx-Targetscan_downreg_DEG-Unnamed_28

Genes (37): MBNL2 MAP4 MEMO1 DCUN1D5 CELF1 CBFA2T2 HMBOX1 RBM23 CLASP1 CA12 CEP128 SOS1 EPS8 STAG2 PIK3R1 RPS6KA3 HIVEP2 GIGYF2 METTL21A ZBTB20 TRERF1 PCBP2 QTMAN CREB1 DGKE FMR1 CLOCK ZC3H11A MBTD1 CACNA1G NCK1 STRN TIA1 NEK1 ARHGAP5 TCF3 SENP6
Column: pone.0302702.s009.xlsx-Targetscan_downreg_DEG-Unnamed_29

Genes (28): WWP1 MLLT10 FMR1 ALG9 CNTN3 VDR SLC39A10 STYX SLC29A1 NKAP CEP250 TIA1 MBTD1 MEMO1 PIK3CB VPS13B NHLRC3 TNIK TRERF1 ZBTB20 EMC1 IKZF2 MBNL2 CEP128 RBBP6 CELF1 QTMAN TMEM161B
Column: pone.0302702.s009.xlsx-Targetscan_downreg_DEG-Unnamed_30

Genes (28): ABCC9 STAU2 CDC14A CA12 ARHGAP5 CREB1 CNTN3 RPS6KA3 CBFA2T2 METTL21A MBTD1 TRERF1 SLC39A10 SLC23A2 POGLUT1 SENP6 GNE FUBP1 VPS13B ZBTB20 CAMTA2 ALG9 PIK3R1 ZBTB6 TPP1 POMGNT1 CLOCK DCUN1D4
Column: pone.0302702.s009.xlsx-Targetscan_downreg_DEG-Unnamed_31

Genes (26): HIVEP2 TRERF1 DNMT3A HNRNPA2B1 SMAD4 HBP1 TCF4 MEF2C NAV1 ZBTB6 ZC3H11A RGMA PLD1 WWP1 PCM1 ZBTB20 ATXN7L3 NCK1 DHX30 CREB1 MBNL2 ZNF148 CNTN3 GHR IKZF2 MKLN1
Column: pone.0302702.s009.xlsx-Targetscan_downreg_DEG-Unnamed_32

Genes (25): MLLT10 FMR1 HMBOX1 TCF4 SLC39A10 MAP2K3 PSD3 PIK3R1 ZBTB20 BICC1 SENP6 PLD1 HBP1 CHST15 NKAP PIK3CB PCBP2 VPS13B SAP30BP PTPN12 ALG14 PHF20L1 CAMTA2 DST DGKE
Column: pone.0302702.s009.xlsx-Targetscan_downreg_DEG-Unnamed_33

Genes (20): CEP128 TMEM161B TIA1 QTMAN ARHGAP12 SENP6 BICC1 PIK3R1 CA12 MBTD1 STAG2 CREB1 ALG14 SLC23A2 PRRG1 ABCF1 RBM23 SVIL TRERF1 DCUN1D4
Column: pone.0302702.s009.xlsx-Targetscan_downreg_DEG-Unnamed_34

Genes (15): ALG9 MEF2C HBP1 HMBOX1 GULP1 DST PLAGL1 ZC3H11A CELF1 MBNL2 ARHGAP5 IKZF2 DCUN1D5 PCM1 ARRDC3
Column: pone.0302702.s009.xlsx-Targetscan_downreg_DEG-Unnamed_35

Genes (11): CNTN3 POMGNT1 FGD6 STAG2 DCUN1D5 DST NFYB GHR CA12 BICC1 NHLRC3
Column: pone.0302702.s009.xlsx-Targetscan_downreg_DEG-Unnamed_36

Genes (11): PRRG1 DGKE MBTD1 MAP2K3 PSD3 BICC1 ATP8B4 DST MVB12B NUAK1 FYCO1
Column: pone.0302702.s009.xlsx-Targetscan_downreg_DEG-Unnamed_37

Genes (11): ZBTB20 KLF12 KLHDC10 METTL21A CEP128 SLC39A10 TRERF1 TRIP12 MBNL2 VDR CDC14A
Column: pone.0302702.s009.xlsx-Targetscan_downreg_DEG-Unnamed_38

Genes (6): TIA1 MBNL2 RGMA TRIP12 DGKE METTL21A
Column: pone.0302702.s009.xlsx-Targetscan_downreg_DEG-Unnamed_39

Genes (7): VPS13B TCTA NUAK1 ZNF148 TIA1 FMR1 ZBTB6
Column: pone.0302702.s009.xlsx-Targetscan_downreg_DEG-Unnamed_40

Genes (6): NPR3 DST DCUN1D5 CREB1 METTL21A ZNF148
Column: pone.0302702.s009.xlsx-Targetscan_downreg_DEG-Unnamed_41

Genes (5): POMGNT1 FUBP1 CAMTA2 EPS8 SAP30BP
Column: pone.0302702.s009.xlsx-Targetscan_downreg_DEG-Unnamed_42

Genes (277): FBXO34 COL4A2 EMP2 HBP1 AKR1D1 KLHDC10 DDX55 BICC1 TMEM170A NAA16 PICALM SMG1 MIS12 SNAP23 BAZ2A ARHGAP5 EP400 RAP1A SMAD1 MVB12B TRPV2 PSD3 PRKAG1 HNRNPH1 DST CABIN1 LIMA1 RAB3GAP2 TCF3 PDCD10 COL14A1 CYLD TMEM63A RBPJ MAP2K7 ZNF76 IKZF4 CHTF18 SLC29A1 PTPRF KLF12 STRN HDGFL3 MDFIC HMGB3 BACH1 DCUN1D5 RNF38 MKLN1 MBNL1 CHST15 UBE3A HMBOX1 TPP1 PRRC2B ORMDL3 CD151 NUAK1 STYX PRR3 GSN BCLAF1 ALG9 CEPT1 CAMTA2 NUP153 NIN PTPN12 TLE3 RPS6KA3 LUC7L3 TMEM65 ZNF148 ARHGEF6 LRRFIP1 PIP4K2A GRID1 CNNM4 ATP2B4 ATXN7L3 VPS13B GNA12 ERBIN KANK1 DGCR2 APP CERS6 ZBTB20 JAG1 ZMIZ2 CEP128 CPNE3 AMPD3 RANBP3 PLEC ALG14 CACNA1H POMGNT1 CA12 IQCC ARHGEF4 PRRC2C EPHB2 UBE3B HOMER2 TIAL1 PYCR1 PHF20L1 TLN2 STAT5B SYT12 CD55 QTMAN DEPDC1 CASP8AP2 SMARCA4 CAMK2G PPFIBP1 RCC2 TANGO2 ZNF711 MCAM LRP8 RICTOR HDHD2 DDHD1 ZBTB6 ARHGEF2 EPB41L3 ZZZ3 SLC39A10 KIF3A ZMYND11 HERC1 SENP6 WWP2 CDC14A NCK1 MORC2 PIGN HNRNPK ZMYM2 GIGYF2 ZNF84 PISD KMT2E VDR ABCF1 VCAM1 TRIQK PANK2 AMER1 AASDH RBM23 NFYB PRKACB ABCC9 UNC45A PTGES3L NAV1 FYCO1 ZC3H18 FARP1 TCN2 GULP1 ARHGAP12 KIAA1958 SMUG1 JADE1 PDE1A UFD1 PLCG1 RGMA KNTC1 DGKE CELF1 U2SURP CLASP1 HNRNPA2B1 CBFA2T2 UBAP2 ARRDC3 DCUN1D3 AGBL5 RBBP6 IKZF2 THSD4 BCL6 DNMT3A MEMO1 HIGD1A RNF2 ZC3H11A KYAT3 DMD NDRG2 FCF1 MLLT10 NHLRC3 WRAP73 SLC23A2 MEF2C MSI2 PRKAA1 DYRK2 CLOCK ZNF623 DEDD LIPA MBTD1 METTL21A SOS1 BACE2 ADD3 ANGEL2 KHNYN TRPS1 CKAP2 ZC3H13 TMEM94 AGO3 PCBP2 AREL1 PNPO HIVEP2 PCMTD1 TIA1 CREB1 RANBP6 MAP4K4 CEP19 AKAP6 ZNF280C OTUD7B BUB1B SHOC2 ST3GAL2 CHD3 STAU1 CAMKK2 CIT SDCBP KMT2A CPEB3 TIMP2 PTCH2 NKAP TMEM184B SMAD4 ASXL2 TRMU EPN1 ERC1 PIP4P1 SLC1A5 PDE5A DMPK PIK3R1 ZNF81 PGAP1 PPP3CC VASP ATP8B4 STAG2 EMC1 ARRB1 GNB1 MBNL2 DNMT1 REST CCDC77 ANKRD28 MAP2K3 FGD6 LHFPL2 GNE AGPAT3
Column: pone.0302702.s009.xlsx-miRTarBase_all_DEG-Unnamed_5

Genes (292): TRERF1 SHOC2 PDE1A NIN RBPJ ZC3H18 CNNM4 RNF38 CLASP1 TRIQK DMD MLX STYX BACE2 ARRDC3 PIGN SLC39A10 MSI2 PIP4P1 ZNF623 FGD6 ARHGEF6 DYRK2 IKZF2 CAMK2G CPEB3 LRRFIP1 COL4A2 RBM23 AGPAT3 PRKAG1 MBTD1 ATP8B4 AMER1 ERBIN MAP2K3 CAMKK2 TMEM94 VPS13B ATXN7L3 GRID1 KIFAP3 UBAP2 ARHGEF2 PTPN12 CERS6 MEMO1 HNRNPK THSD4 KYAT3 DLG4 SLC6A20 TRPS1 CCAR1 ARB2A KLHDC10 ZNF84 VCAM1 PLEC COL14A1 RNF2 FUBP1 RICTOR BICC1 NAP1L4 TIAL1 SLC29A1 HNRNPH1 ZBTB6 PISD DDHD1 CHD3 FAN1 TMEM63A BCAP29 HMBS SMAD4 TLE3 TCN2 SENP6 EMC1 GSN HMGB3 RANBP6 KLF12 ARHGAP5 HDGFL3 HMBOX1 TCF3 LRP8 HBP1 TMEM184B PCBP2 MLLT10 AGBL5 LHFPL2 TRAF7 PNPO PICALM GIGYF2 CA12 CD55 ARHGAP12 SMG1 UBE3B ALG14 CLOCK TIA1 RAP1A ANKRD28 EPHB2 GNE ABCF1 ELN EIF4G1 ZMYM2 HDHD2 SLC25A40 SMAD1 JAG1 MORC2 TCF4 RAB3GAP2 STAT5B PDCD10 EPB41L3 RBM39 ST3GAL2 NDRG2 TMEM65 ZMYM6 SOS1 KANK1 ZNF711 QTMAN FMR1 MKLN1 DHX30 SMUG1 PTPRF CNTLN CREB1 ZC3H13 IKZF4 STAG2 PRKAA1 BAZ2A RPS6KA3 PSD3 STAU2 ARRB1 BACH1 U2SURP KHNYN STAM2 NHLRC3 TTC1 PANK2 UFD1 VASP ATP2B4 NAV1 SDCBP NPR3 POMGNT1 AGO3 PTPN18 HIVEP2 NUAK1 RBBP6 MCAM EPN1 CIT AMPD3 PDE5A METTL21A RGMA KMT2A PLCG1 PRRC2B PTGES3L KNTC1 DNMT1 LIPA KIAA1958 REST STRN HIGD1A ERC1 NKAP PRR3 GNB1 GNA12 PIP4K2A CPNE3 CASP8AP2 CEP63 MAP2K7 DCUN1D5 ATP11B TRPV2 PPP3CC CEP19 PRRC2C AREL1 EMP2 APP TPP1 EPS8 MBNL2 PYCR1 ZMYND11 ADGRB2 BCL6 ZBTB20 ASXL2 WWP2 DNMT3A MBNL1 PIK3CB STAU1 MEF2C CEPT1 ZMIZ2 GLT8D2 SLC1A5 KIF7 TRMU JADE1 CFB LUC7L3 NFYB SYT12 ZNF81 DDX55 LIMA1 GULP1 VDR ARHGEF4 HAGH PTCH2 CBFA2T2 HECTD4 PCMTD1 OTUD7B DST CADPS2 MDFIC DMPK TANGO2 CELF1 CYLD CHST15 TMEM161B ZNF76 RCC2 CACNA1G AASDH HNRNPA2B1 FYCO1 TLN2 FCF1 AKR1D1 DGKE HOMER2 AP4B1 CAMTA2 MAP4 ANGEL2 PPFIBP1 DEPDC1 SETDB1 TMEM170A CCDC77 SNAP23 SRRM1 MVB12B KIF3A PRKACB ENTPD5 MIS12 NEMP2 ZC3H11A BCLAF1 PIK3R1 ZNF148 PPIP5K1 SEC16A ALG9 ORMDL3 NUP153 DCUN1D3
Column: pone.0302702.s009.xlsx-miRTarBase_all_DEG-Unnamed_6

Genes (277): CREB1 PPIP5K1 ZBTB6 AKAP6 DDX55 UFD1 MAP4K4 MLX ATP2B4 MSI2 PGAP1 SMARCA4 TRPS1 BAZ2A PTGES3L SOS1 RPS6KA3 PDCD10 MCAM RBM39 PANK2 CERS6 TMEM184B MEMO1 STAU1 NEK1 OTUD7B STAG2 MLLT10 LRRFIP1 CNNM4 KNTC1 GNPTG AASDH NAV1 DCUN1D5 TIAL1 RANBP3 LUC7L3 SEC16A IKZF2 POMGNT1 LIMA1 TRMU ZNF84 STAT5B PIP4P1 ARB2A TRERF1 BICC1 PRR3 UBE3A SMG1 KIF3A NSMF ARL16 ALG14 PCMTD1 ST3GAL2 CHD3 HMBOX1 EPB41L3 ARHGEF6 HNRNPH1 CABIN1 GLIS3 MBTD1 ORMDL3 NEMP2 SENP6 TCF4 FARP1 CCAR1 NUP153 ARHGEF4 STRN ZNF148 DEPDC1 RICTOR ARHGAP12 NCOA7 CA12 PRKACB AREL1 ERC1 TRIP12 HBP1 HNRNPK RBPJ ERBIN CD151 CADPS2 ATP11B KIAA1958 DST MBNL1 PISD ATP8B4 RBBP6 KANK1 WWP2 ATXN7L3 CEP19 AMER1 PLCG1 VDR SVIL RAB3GAP2 MKLN1 TCN2 EPN1 HMGB3 RANBP6 PTCH2 COL4A2 FCF1 NIN PICALM GNE FUBP1 SMAD1 STYX BACE2 CKAP2 NHLRC3 MDFIC PIP4K2A METTL21A LRP8 ARRB1 CYLD MAP2K7 ELN ZBTB20 PSD3 EMP2 SLC39A10 TLN2 PIK3CB EIF4G1 MAP2K3 VPS13B ZMYM2 DNMT3A ARL2BP CAMK2G EMC1 DYRK2 BCL6 VASP ZC3H13 DNMT1 TMEM94 JAG1 SETDB1 PNPO EPS8 SHTN1 APP CAMTA2 SMUG1 MORC2 DNAJC5 BACH1 FMR1 HIGD1A SNAP23 TMEM65 DMPK RAP1A WWP1 ANKRD28 SLC1A5 PRKAA1 ALG9 U2SURP RBM23 DGKE GSN TLE3 CBFA2T2 ASXL2 SUCLA2 PRKAG1 UBAP2 AGO3 PRRC2B CACNA1H ADGRB2 ARHGEF2 FYCO1 TRIQK ZNF711 COL14A1 JADE1 DCUN1D3 CLOCK EVI2B ZNF623 KLHDC10 GNG2 BGN REST PTPRF EPHB2 RNF38 SLC6A20 DMD VCAM1 NKAP ZNF76 MVB12B CNTLN SMAD4 LHFPL2 CLASP1 GULP1 GNA12 PPFIBP1 CPNE3 PYCR1 SLC29A1 SDCBP HNRNPA2B1 PLD1 MAP4 AGBL5 PLEC CHD5 CELF1 DDHD1 KHNYN TANGO2 KMT2A SHOC2 ZC3H11A HDGFL3 ARHGAP28 TCF3 ZMIZ2 QTMAN KLF12 TMEM170A ZNF280C CD55 TRPV2 CPEB3 ZC3H18 LIPA ABCF1 RCC2 RGMA ANGEL2 AKR1D1 NAP1L4 GNB1 PTPN12 PRRC2C HDHD2 TRAF7 CCDC77 PIK3R1 GIGYF2 CAB39L TIMP2 SRRM1 ENTPD5 ARHGAP5 THSD4 GRID1 FGD6 DCLRE1A CAMKK2 PHF20L1 TMEM63A ZZZ3 INTS13
Column: pone.0302702.s009.xlsx-miRTarBase_all_DEG-Unnamed_7

Genes (271): TRAF7 APP CHD5 CYLD CELF1 CEP63 MBNL2 PISD STRN NCK1 PIK3R1 TRMU ZC3H13 PNPO DGKE COL14A1 VCAM1 MAP2K7 CEP19 PHF20L1 CCDC77 RICTOR ADD3 TCF3 EPHB2 CBFA2T2 CD151 PTPRF ANGEL2 ZNF84 CCAR1 DMD REST SOS1 MAP4 ATP2B4 ELN KNTC1 PPFIBP1 LIMA1 CERS6 EMP2 SMAD4 MEMO1 PRRC2C AASDH EIF4G1 CPEB3 ZNF148 EPB41L2 TMEM65 NCOA7 ZBTB20 ZC3H18 HBP1 DCUN1D5 HIGD1A BGN CAMK2G CHD3 HERC3 SEC16A EPS8 ZNF711 DCUN1D3 CREB1 RNF2 GNPTG RAP1A SLC39A10 EPN1 ST3GAL2 GLIS3 MDFIC ABCF1 STAT5B DNMT3A SAP30BP EARS2 DDX55 SLC25A40 HNRNPA2B1 TIA1 HAGH KIAA1958 HNRNPK MBNL1 PRKACB OTUD7B CIT MBTD1 HNRNPH1 CACNA1H CAMTA2 ATP8B4 NUP153 ATXN7L3 CA12 ZBTB6 RCC2 WWP2 DST PTGES3L ARHGAP5 U2SURP MAP2K3 RBM23 ZNF76 RALB GRID1 KLHDC10 THSD4 MCAM PTCH2 TRPV2 LHFPL2 KMT2A ZMIZ2 ZC3H11A FARP1 GNG2 UBE3B VASP ALG9 HMBOX1 CEP128 KIF3A PTPN12 FCF1 PIP4K2A PIP4P1 DNMT1 TLE3 DYRK2 SDCBP ALG14 IKZF2 PYCR1 SVIL RNF38 UNC45A AGO3 GNE STAU1 NFYB PRKAG1 MVB12B AMPD3 CAMKK2 ZNF623 PLEC SNAP23 IKZF4 CLASP1 BAZ2A SLC1A5 PDE5A QTMAN MSI2 PANK2 SLC29A1 VDR ARRB1 PRR3 CNTLN GULP1 CAB39L ZMYND11 FYCO1 UBE3A ARHGAP12 EMC1 STYX SLC6A20 ORMDL3 MLX ANKRD28 INTS13 NUB1 DHX30 TCN2 ZNF81 AMER1 RANBP6 BCLAF1 BICC1 ZNF280C NIN UFD1 SMG1 CHST15 TMEM170A ENTPD5 RABGGTB CKAP2 SRRM1 TMEM94 DDHD1 PRKAA1 TMEM63A PLCG1 TANGO2 TCF4 LRRFIP1 NAP1L4 NAV1 AGBL5 BACH1 MLLT10 HERC1 TMEM161B PDE1A BCL6 ZMYM2 PSD3 SETDB1 BACE2 GNB1 ERC1 RBBP6 ARRDC3 TIMP2 DEPDC1 ASXL2 PCBP2 PTPN18 MKLN1 TIAL1 DMPK KYAT3 ZMYM6 JAG1 STAG2 PICALM CLOCK FGD6 ARHGEF6 AKR1D1 JADE1 NHLRC3 SMAD1 ARHGEF2 RBPJ SHOC2 AKAP6 RPS6KA3 LRP8 EPB41L3 LIPA NEMP2 AREL1 GSN PDCD10 MEF2C NKAP ARL2BP SMUG1 TRPS1 PIK3CB ABCC9 TMEM184B CD55 DNAJC5 PRRC2B PCMTD1 CNNM4 MAP4K4 METTL21A ERBIN HOMER2 HTT
Column: pone.0302702.s009.xlsx-miRTarBase_all_DEG-Unnamed_8

Genes (233): MKLN1 RICTOR NEMP2 PTPN18 DNMT3A MDFIC ARRDC3 ARRB1 PNPO CLOCK ZNF76 FGD6 ADGRB2 CCDC77 NKAP GNA12 RAP1A CPEB3 ST3GAL2 PTPRF CAMKK2 CHST15 ARHGEF6 EPHB2 STAT5B STRN SDCBP PDE1A GSN NHLRC3 GRID1 ADD3 ZNF280C HTT POMGNT1 AGO3 SETDB1 NCOA7 RPS6KA3 TRAF7 CELF1 AGBL5 MAP2K3 CYLD SLC1A5 PICALM RBPJ TLE3 PISD EIF4G1 LIMA1 BACE2 ENTPD5 CREB1 PIK3CB CAGE1 MAP4 ARHGAP12 CD55 NFYB EPS8 MAP2K7 ZNF148 DMPK SMAD1 IKZF2 DEPDC1 MBNL2 PTGES3L DDHD1 NAP1L4 PRKAG1 ZMYM6 LIPA NAV1 HMBOX1 PRRG1 UBE3B BCLAF1 BAZ2A MLX KIAA1958 PCMTD1 EMC1 CEP128 PIK3R1 PRKACB PRRC2B NIN PSD3 PANK2 INTS13 TIAL1 CLASP1 TMEM170A ZMYND11 TLN2 OTUD7B HBP1 SEC16A MSI2 CACNA1H JAG1 CCAR1 CACNA1G PDCD10 KLHDC10 EP400 RBM23 SLC29A1 KNTC1 TMEM65 CADPS2 TANGO2 LRRFIP1 CHD3 KYAT3 STAU1 ZC3H11A TCN2 CBFA2T2 PIP4K2A TMEM184B SHOC2 CEP19 ZNF711 LHFPL2 REST KHNYN ELN ATP2B4 CAMTA2 PLCG1 DGKE STYX MBNL1 GIGYF2 METTL21A FCF1 DYRK2 GLIS3 PPFIBP1 CIT BICC1 AKR1D1 SUPT20H HDHD2 TCF3 HIVEP2 NUP153 PYCR1 ERBIN TRMU SCRN3 EMP2 CNNM4 LUC7L3 NUAK1 ZMYM2 SMAD4 VDR ZNF623 ORMDL3 HNRNPA2B1 ALG9 SNAP23 RNF38 PRKAA1 DST PLEC SUCLA2 RCC2 CAMK2G DCUN1D3 HOMER2 NCK1 ANKRD28 BUB1B BACH1 ZC3H18 SOS1 DMD PDE5A ATXN7L3 SMG1 ZNF84 AMER1 MEF2C NEK1 UBAP2 RBM39 PCBP2 MVB12B ABCF1 MLLT10 TPP1 KMT2A AMPD3 PRRC2C HMGB3 LRP8 QTMAN RANBP6 UBE3A ABCC9 U2SURP ZMIZ2 KLF12 HDGFL3 CNTLN FBXO34 RBBP6 VCAM1 ERC1 ALG14 MORC2 GNE MCAM TRPV2 GNB1 DNMT1 DCUN1D5 SAP30BP AREL1 MBTD1 APP ZBTB20 AKAP6 NUB1 VASP KIF3A ARL2BP PGAP1
Column: pone.0302702.s009.xlsx-miRTarBase_all_DEG-Unnamed_9

Genes (213): CEP19 LIMA1 RBM23 ZNF711 ZNF148 SHOC2 ORMDL3 TCF3 PIK3R1 PLEC RPS6KA3 PYCR1 UBE3A VASP NSMF TIAL1 ZMYND11 EMP2 DST GRID1 HNRNPA2B1 DNMT1 EMC1 TLE3 RBM39 CDH11 SLC1A5 ZNF84 PPIP5K1 CEP250 ARHGEF2 CLASP1 GNG2 STYX CD55 PGAP1 DNMT3A SVIL NAV1 CAMTA2 PCBP2 NKAP EIF4G1 SMARCA4 BACH1 GSN ADGB KLF12 LUC7L3 UNC45A SMUG1 ERC1 PTPRF BAZ2A LIPA GNB1 CYLD PRRC2B PRRC2C PPFIBP1 TRPS1 TANGO2 RAP1A MBNL1 CD151 BICC1 PRKAG1 MDFIC TRAF7 ALG9 NCOA7 ENTPD5 PTPN12 SOS1 ZNF623 TRMU RNF2 ADD3 TMEM65 MBNL2 CLOCK DDX55 TMEM170A BACE2 HOMER2 TPP1 HERC4 HERC3 PIP4P1 IKZF2 NCK1 MAP2K3 PDCD10 ZNF280C ATXN7L3 PDE5A TMEM184B APP AKAP6 GNE FUBP1 PNPO HTT CNTLN USP16 CEP128 DGKE PCMTD1 GLIS3 DYRK2 ZMIZ2 NPR3 RBPJ ALG14 ARRB1 MLLT10 HNRNPH1 TLN2 ARRDC3 EPB41L3 UBAP2 MKLN1 PISD METTL21A HBP1 SNAP23 AGPAT3 MLX STAT5B CBFA2T2 IKZF4 LHFPL2 KANK1 VDR SMG1 SMAD4 GULP1 EPN1 ARHGAP28 OTUD7B KNTC1 DCUN1D3 ARL2BP RBBP6 CCDC77 CPEB3 STRN POMGNT1 CADPS2 ZZZ3 DCUN1D5 NHLRC3 TRIQK KIAA1958 BGN SDCBP PRKAA1 PRKACB CREB1 ZBTB6 AMPD3 ZBTB20 CIT RCC2 SETDB1 PICALM QTMAN MSI2 ARHGAP12 UFD1 AGBL5 PLCG1 DEPDC1 TCN2 CHD5 AREL1 TRERF1 KLHDC10 SLC6A20 KMT2A EPHB2 AGO3 SLC39A10 MAP4 PDE1A CELF1 RNF38 ZMYM2 HMBOX1 STAG2 ADGRB2 PIK3CB PANK2 ABCF1 CNNM4 KIF3A VCAM1 REST ZC3H18 SUPT3H SEC16A TIMP2 ANGEL2 PTGES3L CERS6 TRPV2 GNA12 LRP8 AMER1 PPP3CC ABCC9 NEMP2 CAMK2G
Column: pone.0302702.s009.xlsx-miRTarBase_all_DEG-Unnamed_10

Genes (211): PANK2 ZBTB20 ATXN7L3 NFYB METTL21A RANBP6 PIGN TCF3 MAP4 WWP2 GNG2 HNRNPH1 SLC1A5 ALG14 DEDD PICALM TPP1 BAZ2A UFD1 AREL1 UNC45A PDCD10 PRRC2C QTMAN MLLT10 MSI2 ALG9 KIAA1958 CA12 PRKAA1 UBE3A ARRB1 IKZF4 CACNA1H CDC14A HMBOX1 PRKACB TRPS1 KLHDC10 AKAP6 ZMIZ2 STRN DDX55 KMT2A CNNM4 BACH1 CBFA2T2 PYCR1 TRIP12 RICTOR PTPRF EPN1 ARB2A MLX SHOC2 VCAM1 ABCC9 ZNF711 MAP2K7 EPHB2 ZNF280C ERC1 TRAF7 ANKRD28 DNMT3A ORMDL3 MBNL2 KANK1 HIGD1A SMG1 AMPD3 AMER1 CD55 PNPO LRRFIP1 PPFIBP1 EPB41L2 DDHD1 U2SURP ARL2BP STYX CNTLN TMEM65 CPEB3 ENTPD5 VDR ARRDC3 EIF4G1 ATP2B4 PIK3R1 NPR3 SLC6A20 RNF38 STAT5B PISD LIMA1 EPS8 IKZF2 ZC3H11A DCUN1D5 DNAJC5 USP16 PRRG1 DEPDC1 MCAM PTGES3L DYRK2 CAMTA2 TRMU AGBL5 LUC7L3 RBPJ NAA16 NEMP2 GSN RCC2 CREB1 SEC16A DMD APP ARHGAP28 PIP4P1 KLF12 RBBP6 HERC1 PCMTD1 FYCO1 PSD3 ARHGEF6 HDGFL3 CABIN1 LIPA CAMK2G TIAL1 PRRC2B AGO3 ANGEL2 CELF1 CEPT1 MKLN1 GRID1 RBM23 ZNF623 ARHGAP12 SLC29A1 MAP2K3 HNRNPK NKAP GNE RAP1A ST3GAL2 LHFPL2 SMAD4 CCAR1 SDCBP PCM1 MBNL1 CYLD VASP ABCF1 DGKE PTPN12 PLCG1 CHST15 CHD3 MEF2C TLE3 SMUG1 CLASP1 GLIS3 STAG2 CIT RNF2 SRRM1 PLEC JADE1 PGAP1 EMP2 NSMF BACE2 DEPDC5 DNMT1 NAP1L4 NIN NAV1 TRPV2 CAMKK2 UBAP2 HIVEP2 DST POMGNT1 OTUD7B HNRNPA2B1 TANGO2 SETDB1 HMGB3 RPS6KA3 CCDC77 CLOCK TMEM170A MBTD1 MVB12B KIF3A CD151 ZNF148 KHNYN EMC1 TMEM184B SUCLA2 ASXL2 DCUN1D3
Column: pone.0302702.s009.xlsx-miRTarBase_all_DEG-Unnamed_11

Genes (188): GRID1 QTMAN ORMDL3 TRPS1 DNMT3A GNPTG PGAP1 TRMU PDCD10 DNMT1 PLCG1 RNF38 TMEM65 VASP GSN SOS1 SLC39A10 DNAJC5 SMUG1 HMBOX1 RCC2 MBNL1 CD55 MAP4K4 PIK3R1 INTS13 ENTPD5 PTPN18 RAP1A CCDC77 CHD3 MAP2K7 SHOC2 PYCR1 FYCO1 MAP4 CA12 SDCBP VDR ALG9 ZNF148 PSD3 PRKACB CARMIL1 REST LIPA TPP1 PPFIBP1 DHX30 TRAF7 PISD KLHDC10 NAP1L4 CHST15 KHNYN KIAA1958 AMER1 ADGRB2 GNA12 ALG14 ZC3H11A MBNL2 EMC1 CPEB3 CAB39L LHFPL2 PTPRF TMEM94 CADPS2 HNRNPA2B1 SETDB1 EPS8 APP METTL21A MKLN1 DDHD1 SMG1 ASXL2 CLASP1 GNB1 PCBP2 ELN ARB2A ARRDC3 LRRFIP1 DCUN1D3 HBP1 ZNF623 RANBP6 BACE2 CKAP2 TLE3 PNPO ZBTB20 ATP2B4 RPS6KA3 BACH1 ZNF711 DMD RNF2 CEP128 RBPJ ATXN7L3 CERS6 HNRNPH1 CACNA1H ZMIZ2 CNTLN AGBL5 DGKE RICTOR GNE SVIL RBM39 AGO3 AKAP6 AGPAT3 EIF4G1 KNTC1 NSMF RBBP6 NIN RBM23 PANK2 PTPN12 MAST4 EMP2 UBE3B NAV1 CELF1 STAG2 ANKRD28 PCM1 PDE1A FGD6 CAMKK2 ST3GAL2 VCAM1 STRN TTC1 NHLRC3 SNAP23 HDGFL3 TMEM161B MLLT10 CLOCK ABCF1 SEC16A DYRK2 TMEM184B HMGB3 PRRC2B THSD4 KMT2A NCOA7 TANGO2 UBE3A ZNF280C CYLD CHTF18 AMPD3 ERBIN PRKAA1 CALCRL TMEM170A STAU1 YPEL5 SLC1A5 UFD1 PTGES3L MAP2K3 RABGGTB PRRC2C CREB1 EPHB2 CPNE3 BAZ2A TIAL1 ARRB1 GNG2 SMAD4 CBFA2T2 KIF3A STAT5B GLIS3 ARHGAP12 CENPE TRPV2
Column: pone.0302702.s009.xlsx-miRTarBase_all_DEG-Unnamed_12

Genes (163): MEMO1 DDX55 ZNF148 FUBP1 KIAA1958 DGKE ZMYM2 LRP8 MSI2 VDR MLLT10 EPS8 VCAM1 PTGES3L POMGNT1 ENTPD5 PTPRF AGPAT3 GNB1 TRPS1 ORMDL3 CELF1 TRAF7 EMP2 GSN KHNYN PRRC2B ZNF81 EARS2 RCC2 CNTLN CEP128 RANBP6 BACE2 REST PANK2 SMG1 ATP2B4 VASP MAP2K3 TRERF1 STYX PRRC2C KYAT3 HECTD4 CHD5 DCUN1D5 NKAP KIF3A RBBP6 ARHGAP12 PSD3 CBFA2T2 HOMER2 PICALM DMD HNRNPK QTMAN CLASP1 FCF1 NAV1 INTS13 PCBP2 PNPO METTL21A TRPV2 KLF12 PDCD10 PGAP1 BACH1 SETDB1 TIAL1 ADD3 TCF4 NFYB CYLD TPP1 NIN PLCG1 DYRK2 AKAP6 ZBTB20 RBM23 SLC25A40 MLX MBNL2 KMT2A ALG9 DNMT1 ARRDC3 GRID1 FGD6 GNA12 AREL1 MORC2 DMPK ALG14 BCLAF1 LIPA STRN HTT FYCO1 PPFIBP1 PLD1 DHX30 SHOC2 ZFYVE1 CAMK2G HNRNPA2B1 CCDC77 KLHDC10 MAP2K7 HMGB3 ZNF280C DLG4 ABCF1 ZNF623 LHFPL2 CLOCK MBTD1 SMAD1 ASXL2 IKZF4 ZNF711 TRIP12 CD55 NAP1L4 MAP4 PHF20L1 BICC1 EMC1 AGBL5 TMEM170A CHST15 ZMYND11 GNE GNPTG RNF2 MBNL1 SMAD4 LIMA1 SLC1A5 TMEM184B DCUN1D3 AMER1 AGO3 OTUD7B PCMTD1 TMEM65 TCF3 ATXN7L3 CADPS2 PIK3CB MCAM APP KNTC1 KANK1 PRKAA1 AMPD3 DST ERC1 SEC16A CREB1
Column: pone.0302702.s009.xlsx-miRTarBase_all_DEG-Unnamed_13

Genes (154): AMER1 DCUN1D5 MEF2C AP4B1 VDR MAP2K3 CPEB3 DLG4 EPS8 CHD3 RAP1A CNTLN DHX30 SLC1A5 BICC1 FYCO1 SLC39A10 SHOC2 METTL21A CYLD PRRC2B RANBP6 ADD3 NHLRC3 RNF38 AGO3 ZMYND11 CHST15 U2SURP CEP19 DCUN1D4 RPS6KA3 NKAP NAV1 BAZ2A RCC2 KLHDC10 NCOA7 POMGNT1 TMEM65 GNB1 RBPJ AGBL5 ANKRD28 ZC3H13 RNF2 MBNL1 CHD5 QTMAN INTS13 RBM23 CAMK2G EARS2 ASXL2 CELF1 MSI2 ERC1 FCF1 ABCF1 DMPK KNTC1 TRAF7 CA12 EMC1 LHFPL2 SMAD4 DYRK2 CREB1 KIF3A ATXN7L3 ARHGEF4 PCMTD1 ALG14 SOS1 PRKAA1 REST ENTPD5 NIN PIGN TRPS1 PGAP1 DDHD1 STRN ERBIN HIVEP2 SMARCA4 CCDC77 CBFA2T2 NUP153 PTPRF ARHGEF11 LIMA1 SETDB1 EMP2 LIPA MLLT10 TCN2 DMD MLX ARHGAP12 CAMKK2 APP MIS12 MAP4 PCBP2 PNPO GNE ZNF623 GNPTG CLASP1 PIK3R1 MBNL2 SAP30BP CAMTA2 ZBTB20 PHF20L1 LRRFIP1 DNMT3A AREL1 LRP8 UBE3A WWP2 HERC1 HBP1 BCL6 TANGO2 PLCG1 HMBOX1 IKZF4 ZNF280C KMT2A LUC7L3 GNA12 TRERF1 PDCD10 ORMDL3 ALG9 CENPE PPFIBP1 TMEM170A STAU1 FUBP1 BACH1 ZMIZ2 TIAL1 DEPDC1 PSD3 TRIP12 CNNM4 GULP1 SMG1 TLE3 GRID1 TCF3
Column: pone.0302702.s009.xlsx-miRTarBase_all_DEG-Unnamed_14

Genes (140): SLC1A5 AREL1 PNPO MBNL1 KMT2E MAP2K7 GNPTG MLX CCDC77 ENTPD5 STYX AGBL5 ZZZ3 HERC4 CNNM4 CAMK2G PRR3 CCAR1 RBM23 USP16 KMT2A PANK2 TRAF7 CYLD ZMYM2 EPB41L2 CHST15 LIMA1 HBP1 PCBP2 BACH1 ANGEL2 STAU1 TANGO2 PTGES3L STAG2 MCAM GNA12 PIGN MKLN1 TPP1 VASP MBNL2 CELF1 KLHDC10 LHFPL2 PIK3CB AGPAT3 QTMAN PTPRF DYRK2 NIN DEPDC1 THSD4 ZNF148 RPS6KA3 PPFIBP1 GNE IKZF4 TRPV2 DCUN1D5 DLG4 OTUD7B PISD PRRC2B U2SURP HOMER2 PIK3R1 DGKE EMC1 NCOA7 CAB39L APP PLAGL1 SMAD4 CA12 ABCF1 AGO3 VCAM1 BAZ2A LIPA RCC2 TCF4 BACE2 GIGYF2 LRP8 ARHGAP12 HDGFL3 RAP1A NAV1 CBFA2T2 COL14A1 CPEB3 PLEC PRKAA1 RICTOR PLCG1 HNRNPA2B1 NUB1 MLLT10 MAP4K4 ASXL2 HMBOX1 NKAP TCTA TMEM170A RALB FYCO1 CAMKK2 EP400 MAP2K3 MEF2C ABCC9 NHLRC3 ARHGAP5 PRRC2C COL4A2 SOS1 ZNF623 GULP1 DDHD1 DNMT1 TMEM65 TIAL1 DMD KHNYN TMEM184B ALG14 SLC29A1 MVB12B PDE1A SMG1 DCUN1D3 KIF3A HIVEP2 KIAA1958 LRRFIP1 PSD3 CREB1 SHOC2
Column: pone.0302702.s009.xlsx-miRTarBase_all_DEG-Unnamed_15

Genes (127): MSI2 ARRB1 EIF4G1 PRKACB PRRC2C MLLT10 KYAT3 TANGO2 NKAP LHFPL2 RCC2 BAZ2A MEMO1 FYCO1 MAP2K7 CNTLN CAB39L CBFA2T2 LRP8 TIAL1 REST PCMTD1 KMT2A ZC3H11A CYLD DCUN1D4 NAP1L4 BCLAF1 HNRNPH1 PSD3 QTMAN OTUD7B STYX TMEM170A PTGES3L KMT2E TMEM184B BACE2 CCDC77 ZBTB20 HIVEP2 BICC1 RBM23 MVB12B STRN ELN AGO3 IKZF2 MAP2K3 LUC7L3 TRIP12 NIN STAU1 CNNM4 PANK2 SHOC2 DNMT1 ABCF1 AKR1D1 RNF2 MKLN1 CHST15 KLHDC10 EMP2 PRRC2B ARHGAP5 ZNF623 PNPO TRAF7 NCOA7 VDR ZMIZ2 SETDB1 KANK1 PIK3R1 LIMA1 ST3GAL2 JADE1 DCUN1D3 ARRDC3 TMEM65 ARHGAP12 CAMK2G HNRNPA2B1 ZNF280C KIAA1958 ZMYM6 RAP1A ADD3 TRPV2 MBNL1 GNPTG APP ALG9 PICALM PPFIBP1 VASP CLASP1 KIF3A AGBL5 INTS13 PCBP2 AMPD3 CA12 METTL21A HBP1 GNE TRPS1 ERC1 STAT5B CPEB3 DYRK2 SLC1A5 GNB1 EARS2 EP400 CAMTA2 KHNYN HNRNPK AGPAT3 VCAM1 SMG1 NHLRC3 MCAM ALG14 DCUN1D5 EPB41L3
Column: pone.0302702.s009.xlsx-miRTarBase_all_DEG-Unnamed_16

Paper: PMC11661651 (part 3 of 4)
